Source: Rummagene, which extracts columns of genes from supplementary tables. Genes are given as human symbols even where the study used another organism, and not in the table's order.

Genes (9): CTSK, GALC, GBA1, GLA, GM2A, GNPTAB, MAN2B1, MFSD8, NAGLU
Column: ijms-21-06355.nxml--Gene_RefSeq

Paper: PMC7503609
